Paper: PMC3368724
Source: Rummagene, which extracts columns of genes from supplementary tables. Genes are given as human symbols even where the study used another organism, and not in the table's order.

Column: 1471-2156-13-15-S5.XLS-7_INRA_Medaka_Blastx-Associated_Gene_Name
Caption: both blastn and blastx alignment tools. Homology search results were summarized in Additional file **5**  Additional file 5Significant blast results found in this study, in Danzmann et al. [22]and Rexroad et al. [23]; see worksheet 1 for full legends  Click here for file
Genes (223): AASS, ACMSD, ADAMTS12, AGL, AHSG, ALOX5AP, ANKMY2, ARHGEF2, ARHGEF4, ARL14EP, ARL3, ARRB2, ATP1A2, ATP1B3, ATP5F1B, BAG2, BAX, BCL2L1, BLTP3B, BOP1, C12orf43, C19orf47, C2orf76, C6orf62, CAPN9, CAPZB, CASQ2, CBLN1, CCDC136, CCN1, CCNE1, CCNQ, CCT4, CDC42SE1, CERKL, CHMP2B, CILK1, CLDN19, CLOCK, COG3, COL9A2, COPE, CPN1, CYFIP2, CYP2S1, DCTN4, DDX1, DDX56, DENND3, DOCK2, DRAM1, ENO1, ENTPD1, EPHX2, ERCC1, EXOC1, FBXO4, FMR1, FOLH1, GABARAPL2, GADD45GIP1, GAPDHS, GAS6, GATAD1, GGA2, GLUD1, GLUL, GRAP2, GRWD1, GTF2E1, HMBOX1, HOXC4, HPCAL1, HPRT1, HSD11B2, HYCC1, IBTK, IDE, IER3IP1, IER5L, IGF1, IKBKB, IKZF3, IL1B, INO80E, ISG15, ITGA10, ITIH1, JAKMIP1, KBTBD3, KIF21B, KLF15, LIN7B, LRP1B, MACROH2A1, MAP3K6, MAPRE1, MATCAP1, MFAP5, MGST1, MLLT3, MORN4, MRAP2, MRC2, MTA2, MTA3, MUC5AC, MVP, MYCT1, MYF5, MYH14, MYOD1, NAALADL1, NAPEPLD, NCKAP1L, NDC1, NDNF, NDRG2, NDUFS5, NDUFV2, NFASC, NFU1, NMI, NOC2L, NTAN1, NUDCD3, OAZ1, OGN, OXA1L, P3H2, PAXBP1, PAXIP1, PBX2, PCSK5, PDLIM3, PEF1, PER1, PGM2, PIP4P1, PITPNA, POC5, POLD2, POPDC3, PPFIA2, PPP2R5E, PRMT1, PRPSAP2, PRSS12, PSMF1, PTCD3, PTK7, PWWP2A, QKI, QPCT, QRICH2, RAB1A, RAD9A, RAF1, RAG1, RAI14, RASSF5, RBM17, RFLNA, RGN, RHOA, RPGR, RPS18, RPS9, RSPH1, RSU1, RTP2, RUFY1, SAE1, SEMA3F, SH3KBP1, SIRT3, SLC25A11, SLC26A11, SMC4, SNRNP48, SNRPA, SNX13, SNX24, SOD1, SPAG7, SPDL1, SPRYD7, SRSF5, SSH2, STAB1, STAR, STAT1, STEAP4, STK32C, TAF1L, TCTN1, TGFB1, TLCD4, TMED2, TMEM11, TMEM70, TMPRSS13, TNIP1, TPP2, TSC2, TSPAN8, TUT7, UCHL1, UNC79, USE1, USF1, USP19, USP4, VAMP7, VEGFC, VMA22, VPS35, WDR54, WDR75, XDH, XPO5, ZC3HAV1, ZFYVE27

Column: 1471-2156-13-15-S5.XLS-9_INRA_Stickleback_Blastx-Associated_Gene_Name
Genes (228): AASS, ACMSD, ADAMTS12, AGL, ALOX5AP, ANAPC15, ANKMY2, ANKRD45, ARHGEF2, ARHGEF4, ARL3, ASCC3, ATP1A1, ATP1A2, ATP1B3, ATP5F1B, BAG2, BLTP3B, BOP1, C19orf47, C2orf76, C6orf62, CAPN9, CAPZB, CCNE1, CCNQ, CCT4, CELSR1, CERKL, CFD, CHMP2B, CLDN19, CLOCK, CNNM2, COL6A3, COL9A2, COPE, CPN1, CTSH, CYFIP2, CYP1A2, CYP2S1, CYRIB, DCTN4, DDX1, DLG2, DRAM2, ECM1, ENO1, ENTPD1, EPHX2, ERCC1, EXOC1, FAM114A1, FMR1, FOLH1, GABARAPL2, GADD45GIP1, GALNT6, GAPDHS, GAS6, GATAD1, GGA2, GNG13, GRAP2, GRWD1, GTF2E1, HMBOX1, HMCN1, HOXB5, HOXC4, HOXC9, HOXD10, HOXD4, HPCAL1, HPRT1, HSD11B2, HYCC1, IBTK, IDE, IER3IP1, IGF2, IKBKB, IKZF3, IL1B, INO80E, INPP5A, ITGA10, KBTBD3, KIF21B, KLK6, LIN7B, LRBA, LRP1B, MACROH2A2, MAK, MAP3K6, MAPRE1, MARCO, MATCAP1, MFAP2, MGST1, MLLT3, MORN4, MRAP2, MRC2, MTA2, MTA3, MVP, MYCBP, MYCT1, MYH14, MYOD1, N4BP2, NAALADL1, NAPEPLD, NCKAP1L, NDC1, NDNF, NDRG2, NDUFS5, NDUFV2, NFU1, NKAIN4, NKIRAS2, NMI, NOC2L, NOS1, NPY, NTAN1, NUDCD3, OAZ1, OGN, OXA1L, P3H2, PATL1, PAXBP1, PAXIP1, PBX2, PCSK5, PDLIM3, PEF1, PER1, PGM2, PGRMC1, PITPNA, POC5, POLD2, POPDC3, PPFIA2, PPP2R5E, PPT2, PRMT1, PRPSAP2, PRSS12, PSMF1, PTCD3, PTK7, QKI, QPCT, R3HDM2, RAD9A, RAF1, RAG1, RAI14, RASSF5, RBM17, RBM19, RFLNA, RGN, RHBG, RIOX2, RPS18, RPS9, RSPH1, RSU1, RTP2, RUFY1, SAE1, SH3KBP1, SIRT3, SLC25A11, SLC26A11, SMC4, SNRNP48, SNRPA, SNX13, SNX24, SOD1, SPAG7, SPDL1, SPRYD7, SRSF5, SSH1, STAR, STAT1, STK32A, TAF1L, TCTN1, TLCD4, TLN1, TMED2, TMEM11, TMEM70, TMPRSS13, TNIP1, TPP2, TSC2, TSPAN8, TUT7, UBE2L3, UCHL1, UNC13D, USE1, USF1, USP19, USP4, VAMP7, VEGFC, VMA22, VPS16, VPS35, WDR75, XDH, XPO5, YWHAE, ZC3HAV1, ZFYVE27
